Paper: PMC11165785 (part 1 of 4)
Source: Rummagene, which extracts columns of genes from supplementary tables. Genes are given as human symbols even where the study used another organism, and not in the table's order.

Column: 40246_2024_629_MOESM1_ESM.xlsx-Table_S1-Table_S1_Information_on_the_genes_of_28_immune_cells_from_the_TISIDB_database
Genes (26): ADRM1, AHSA1, C1GALT1C1, CCT6B, CD37, CD3D, CD3E, CD3G, CD69, CD8A, CETN3, CSE1L, GEMIN6, GNLY, GPT2, GZMA, GZMH, GZMK, IL2RB, LCK, MPZL1, NKG7, PIK3IP1, PTRH2, TIMM13, ZAP70

Column: 40246_2024_629_MOESM1_ESM.xlsx-Table_S1-Unnamed_1
Genes (21): ACTN4, ADAM12, ADCY9, F13A1, FCER1G, FCGR3B, FGF7, FKBP4, GLUD1, GM2A, GUSB, IL1RN, NOL11, NTRK1, RARA, RNF128, SIGLEC1, TNFRSF11A, TOX4, UBA52, ULBP1

Column: 40246_2024_629_MOESM1_ESM.xlsx-Table_S1-Unnamed_2
Genes (25): ACAP1, APOL3, ARHGAP10, ATP10D, C3AR1, CCR5, CD160, CD55, CFLAR, CMKLR1, DAPP1, FCRL6, FLT3LG, GZMM, HAPLN3, HLA-DMB, HLA-DPA1, HLA-DPB1, IFI16, LIME1, LTK, NFKBIA, SETD7, SIK1, TRIB2

Column: 40246_2024_629_MOESM1_ESM.xlsx-Table_S1-Unnamed_3
Genes (25): AIM2, BIRC3, BRIP1, CCL20, CCL4, CCL5, CCNB1, CCR7, DUSP2, ESCO2, ETS1, EXO1, EXOC6, IARS1, ITK, KIF11, KNTC1, NUF2, PRC1, PSAT1, RGS1, RTKN2, SAMSN1, SELL, TRAT1

Column: 40246_2024_629_MOESM1_ESM.xlsx-Table_S1-Unnamed_4
Genes (27): ABHD3, AHNAK, AQP3, BMI1, BZW2, CD63, COL4A1, CYLD, ELMO2, FYN, GLIPR1, GSS, IFITM2, ITGB1, ITGB2, KLF5, LSP1, NDUFB9, PGGHG, PKM, SFXN3, SIRPG, SMAD4, STX4, TRADD, VIM, XRCC6

Column: 40246_2024_629_MOESM1_ESM.xlsx-Table_S1-Unnamed_5
Genes (27): ATM, CASP3, CASQ1, CAVIN2, CD300E, DARS1, DOCK9, EXOSC9, EZH2, GDE1, IL34, NCOA4, NEFL, PDGFRL, PTGS1, REPS1, SCG2, SIGLEC14, SIGLEC6, TAL1, TFEC, TIPIN, TPK1, UQCRB, USP9Y, WIPF1, ZCRB1

Column: 40246_2024_629_MOESM1_ESM.xlsx-Table_S1-Unnamed_6
Genes (36): ADA2, B3GAT1, BCL6, CD200, CD83, CD84, CDK5R1, CEBPA, CHST12, CLEC10A, CLEC4A, CLIC3, CSF1R, CTSS, DPP4, FGF2, GPR18, IVNS1ABP, KIR2DL2, LGMN, LRRC32, MC5R, MICA, NCAM1, NCR2, NRP1, PDCD1, PDCD1LG2, PDCD6, PRDX1, RAE1, RAET1E, SIGLEC7, SIGLEC9, SYNM, TYRO3

Column: 40246_2024_629_MOESM1_ESM.xlsx-Table_S1-Unnamed_7
Genes (30): ACP5, AQP9, BTN3A2, C1orf54, CARD8, CCL13, CCL18, CD209, CD33, CD36, CDK5, DBNL, FABP1, FABP5, FADD, IL10RB, KLHL7, KLRF1, KRT80, LAMC1, LCORL, LGALS1, LMNB1, MAPK7, MFAP3L, MINPP1, MPL, RPS24, RPS7, RPS9

Column: 40246_2024_629_MOESM1_ESM.xlsx-Table_S1-Unnamed_8
Genes (76): ADAM8, AHCYL2, ALCAM, B3GALNT1, BBS12, BST1, CALD1, CD151, CD47, CD48, CD52, CD53, CD59, CD6, CD68, CD7, CD70, CD96, CFHR3, CHRM3, CLEC7A, COL23A1, COL4A4, COL5A3, DAB1, DLEU7, DOC2B, DUSP14, EMP1, ENC1, F12, FBXO30, FCGR2C, FURIN, GAB3, GATM, GFPT2, GPR25, GREM2, HAVCR1, HSD11B1, HTR2B, HUNK, ICAM3, IGF2, IL12A, IRF1, ITGB4, LTC4S, MAN1B1, MDH1, METRNL, MMD, MOCOS, P2RX5, RCSD1, RETREG1, RGS16, RYR1, SAV1, SELE, SELP, SH3KBP1, SIGLEC10, SIT1, SKAP1, SLC35B3, STAC, TBX21, THUMPD2, TIGIT, TLR8, TNFRSF1A, TRAF1, TRAF3IP2, ZEB2

Column: 40246_2024_629_MOESM1_ESM.xlsx-Table_S1-Unnamed_9
Genes (27): ABCA1, ABCB1, ADAMTS12, ANK1, ANKRD22, B3GALT2, C2CD4A, C2CD4B, CA2, CAMTA1, CCR9, CD40, CEACAM3, DRC2, IFT80, IL17A, IL17C, IL17F, IL17RA, IL17RC, IL17RE, IL23A, ILDR1, LONRF3, PTGDR2, SH2D6, TNIP2

Column: 40246_2024_629_MOESM1_ESM.xlsx-Table_S1-Unnamed_10
Genes (29): ASB2, BIRC5, CDC25C, CDC7, CENPF, CSRP2, CXCR6, DAPK1, DHFR, DLC1, DNAJC12, DUSP6, EVI5, GATA3, GNAI1, GSTA4, HELLS, IL26, LAIR2, LAMP3, NRP2, OSBPL1A, PDE4B, PHLDA1, PLA2G4A, RAB27B, RBMS3, RNF125, TMPRSS3

Column: 40246_2024_629_MOESM1_ESM.xlsx-Table_S1-Unnamed_11
Genes (20): CCL3L1, CD72, CLEC5A, FOXP3, ITGA4, L1CAM, LIPA, LRP1, LRRC42, MARCO, MMP12, MNDA, MRC1, MS4A6A, PELO, PLEK, PRSS23, PTGIR, ST8SIA4, STAB1

Column: 40246_2024_629_MOESM1_ESM.xlsx-Table_S1-Unnamed_12
Genes (23): ADAM28, AKNA, ARHGAP25, BACH2, BLK, CCL21, CD180, CD19, CD27, CD38, CD79B, CLEC17A, CLEC9A, CR2, FCRL2, GNG7, HLA-DOB, MICAL3, MS4A1, PNOC, SPIB, TCL1A, TNFRSF17

Column: 40246_2024_629_MOESM1_ESM.xlsx-Table_S1-Unnamed_13
Genes (18): CD22, CYBB, FCRL1, FCRL3, FCRL5, FCRLA, HDAC9, HLA-DQA1, HVCN1, NCF1, NIBAN3, P2RY10, RUBCN, SP100, STAP1, TAGAP, TXNIP, ZCCHC2

Column: 40246_2024_629_MOESM1_ESM.xlsx-Table_S1-Unnamed_14
Genes (14): AICDA, CCNA2, CDKN3, CLCN5, ENPP1, FCER1A, FCRL4, MYC, RUNX2, SORL1, SOX5, STAT5A, STAT5B, TLR9

Column: 40246_2024_629_MOESM1_ESM.xlsx-Table_S1-Unnamed_15
Genes (33): AKT3, AXL, BCL2, BST2, CDC5L, CDH2, CRTAM, CSF2RA, CTSZ, CXCL1, CYRIA, CYTH1, DAXX, DGKH, DLL4, DPYD, ERBB3, F11R, FASLG, FCGR1A, FGF18, FN1, FSTL1, FUCA1, FUT5, FZR1, GBP3, GLS2, GRB2, IGFBP5, KANK2, LDB3, LST1

Column: 40246_2024_629_MOESM1_ESM.xlsx-Table_S1-Unnamed_16
Genes (37): ABAT, BCL11B, C5orf15, CDH3, CDHR1, CLIC2, COX7A2L, CREB3L4, CSF1, CSNK2A2, CSTA, CSTB, CTPS1, CTSD, CYP27B1, DCAF12, DYNLL1, EIF3M, ELMOD3, ENTPD5, FST, GATA2, GMPR, GPR137B, HDC, HDGFL2, HEY1, HOXA1, HS2ST1, HS3ST1, KRT86, METTL21A, MLST8, MYL6B, NAA16, SMCO4, TOGARAM2

Column: 40246_2024_629_MOESM1_ESM.xlsx-Table_S1-Unnamed_17
Genes (16): AKR7A3, CYP27A1, DDX55, DYRK2, GPRC5C, GRIN1, HLA-E, IL21R, KIR2DS1, KIR2DS2, KIR2DS5, NOTCH3, PORCN, PSMC4, RPL37A, UPP1

Column: 40246_2024_629_MOESM1_ESM.xlsx-Table_S1-Unnamed_18
Genes (20): CCR2, CD14, CD2, CD86, CXCR4, FCGR2A, FCGR2B, FCGR3A, FERMT3, GPSM3, IL18BP, IL4R, ITGAL, ITGAM, PARVG, PSAP, PTGER2, PTGES2, S100A8, S100A9

Column: 40246_2024_629_MOESM1_ESM.xlsx-Table_S1-Unnamed_19
Genes (44): ADGRE1, BTN2A2, CCDC88A, CD101, CD109, CLEC1A, CNPY3, CNPY4, CREB1, CRTC2, CRTC3, CSF2, FOSL1, FUT4, HSPA4, HSPB6, ICAM2, IL32, ISM2, ITIH2, KDM4C, KIR2DL1, KIR2DL3, KIR2DS4, KIR3DL1, KIR3DL2, KIRREL3, KLRC1, KLRG1, LAMP2, LILRB5, MICB, NCR1, NFATC2IP, PDPN, SDCBP, SLC7A7, SPP1, THBD, TREM2, TSLP, UBASH3A, VCAM1, YBX2

Column: 40246_2024_629_MOESM1_ESM.xlsx-Table_S1-Unnamed_20
Genes (35): ABCD1, ACTR3, ATP5F1B, ATP5MG, ATP6V1A, BCL2L1, C1QB, C1QC, CAPG, CCL3L3, CCNA1, CD207, CD302, CEACAM8, CLEC4C, HLA-DQA2, NOS2, RAB1A, RHOA, SIGLEC5, SLA, SLAMF9, SLC25A37, SNURF, SPCS3, SRA1, TNFAIP2, TNFRSF6B, TNFSF14, TREM1, TREML1, TREML4, UBD, VNN2, XPO6

Column: 40246_2024_629_MOESM1_ESM.xlsx-Table_S1-Unnamed_21
Genes (32): ABTB1, CBX6, CD300LF, DAB2, DDX17, EMP3, ENG, FCAR, GABARAP, GPX1, HIGD1A, IDH3A, IGF1, IL3RA, ITGA2B, KLHL21, KRT23, MAGED1, MSRB1, NUCB2, OFD1, OGT, PDIA4, PHRF1, PROK2, RALB, RETNLB, RNF141, SEC14L1, SERTAD2, SIRPA, TMED2

Column: 40246_2024_629_MOESM1_ESM.xlsx-Table_S1-Unnamed_22
Genes (23): ACADM, AHCYL1, ALDH1A2, ALDH3A2, ALDH9A1, ALOX15, AMPD2, AMT, ARL1, ATIC, ATP5F1A, C1orf162, CAPZA1, CLTB, CSF3R, INPP5F, LILRA5, PLAU, RAB38, RDX, RRAGD, SLC18A2, TACSTD2

Column: 40246_2024_629_MOESM1_ESM.xlsx-Table_S1-Unnamed_23
Genes (33): AIF1, BASP1, C5AR2, CCL1, CCL14, CCL23, CCL26, CD300LB, CD4, CNR1, CNR2, CRYBB1, EIF1, EIF4A1, FES, FPR1, FPR2, FRAT2, FRMD4A, FZD2, GASK1B, GPR27, HK3, HNMT, HRH1, IGSF6, MS4A2, NME8, NPL, RNASE2, SLC15A3, VNN1, WNT5B

Column: 40246_2024_629_MOESM1_ESM.xlsx-Table_S1-Unnamed_24
Genes (16): ADGRE3, DACH1, DAPK2, DEPDC5, FOSB, GIPR, GPR183, GPR65, IL5RA, IRAG2, NR4A3, P2RY14, PDE6C, PKD2L2, RRP12, ST3GAL6

Column: 40246_2024_629_MOESM1_ESM.xlsx-Table_S1-Unnamed_25
Genes (17): ADAMTS3, ARHGAP15, CMA1, CPA3, CPM, CTSG, EGR3, FCN1, FTL, HSPA6, ITGA9, PILRA, PTGS2, RNASE3, S100A4, SIGLEC8, SLC6A4

Column: 40246_2024_629_MOESM1_ESM.xlsx-Table_S1-Unnamed_26
Genes (20): ACTG1, ANXA5, ASGR1, ASGR2, ATP6V1B2, CD1D, CFL1, CFP, CTBS, DAZAP2, HIVEP2, IKZF1, MARCKSL1, MBP, MMP15, PNPLA6, PQBP1, TEX264, TMBIM6, UPK3A

Column: 40246_2024_629_MOESM1_ESM.xlsx-Table_S1-Unnamed_27
Genes (17): APOBEC3A, BTNL8, CASP5, CDA, CHST15, CREB5, CXCR1, CXCR2, FFAR2, HAL, INKA2, MAK, MGAM, MMP25, S100A12, STEAP4, TNFRSF10C

Column: 40246_2024_629_MOESM1_ESM.xlsx-Table_S2-Table_S2_1840_differentially_expressed_genes
Genes (1837): A2ML1, AASS, ABHD12B, ABHD5, ABL2, ACAA1, ACACB, ACAN, ACAT2, ACCS, ACOT7, ACP7, ACSF2, ACSL1, ACSS1, ACSS3, ACTR3, ADAM10, ADAM12, ADAM23, ADAM8, ADAM9, ADAMTSL2, ADAMTSL3, ADAMTSL4, ADAMTSL5, ADAP2, ADCY2, ADCY3, ADCY8, ADCYAP1, ADD3, ADGRA2, ADGRD1, ADGRG3, ADGRL2, ADM, ADNP, ADRA2A, AEN, AFAP1L1, AGFG2, AGTRAP, AHCYL2, AHNAK, AHNAK2, AIF1L, AJAP1, AK1, AKAP1, AKIRIN1, AKIRIN2, ALAD, ALDH2, ALMS1, ALOX12, ALPK1, ALPK2, AMN, AMOT, AMPD3, AMT, ANAPC11, ANGPTL1, ANGPTL4, ANGPTL5, ANGPTL7, ANKMY2, ANKRD22, ANKRD29, ANKRD31, ANKRD33B, ANKRD35, ANKRD36B, ANKRD37, ANKRD40, ANKRD44, ANKRD9, ANTXR1, ANTXR2, ANXA1, ANXA3, AOX1, APCDD1, APCDD1L, APEX1, APLN, APOD, APOE, APOLD1, AQP1, AQP9, AR, ARC, AREG, ARF4, ARGLU1, ARHGAP31, ARHGEF10, ARHGEF19, ARHGEF26, ARHGEF37, ARHGEF6, ARHGEF9, ARID1B, ARL4D, ARL5B, ARL6IP5, ARRDC3, ARRDC4, ARSA, ARSG, ARTN, ASL, ASPA, ASPG, ASS1, ATF3, ATF7IP, ATF7IP2, ATG2B, ATN1, ATP13A2, ATP13A4, ATP13A5, ATRNL1, ATXN7L3B, AURKA, AUTS2, AVPI1, AXIN2, AZI2, B2M, BAG3, BAK1, BAMBI, BBS1, BBS2, BBS5, BBS9, BCAS3, BCHE, BCKDK, BCL10, BCL11A, BCL11B, BCL2, BCL6, BCL9, BDKRB1, BDKRB2, BEX3, BICRAL, BIN1, BIRC5, BLCAP, BLNK, BLZF1, BMAL1, BMAL2, BMP2, BMP2K, BMP8B, BNC1, BNIP3, BNIP3L, BOC, BOK, BPTF, BSPRY, BST2, BTBD10, BTBD19, BTBD2, BTC, BUD31, BZW1, BZW2, C1QTNF6, C3, C7, CA12, CA13, CA2, CA6, CA9, CACFD1, CACHD1, CADM3, CADPS2, CALB2, CALCOCO1, CALML3, CALML4, CAMK2D, CAPN12, CAPN7, CAPS, CASQ2, CASZ1, CBARP, CBR1, CBX5, CBX7, CCAR2, CCDC124, CCDC146, CCDC167, CCDC3, CCDC80, CCDC85B, CCDC92, CCL19, CCL27, CCM2, CCND1, CCND2, CCNE1, CCNF, CCNL2, CD163, CD1A, CD24, CD274, CD34, CD44, CD68, CDA, CDC20, CDC50B, CDCA5, CDCA7, CDCA7L, CDCP1, CDH26, CDHR1, CDK5RAP2, CDK7, CDKAL1, CDKL5, CDNF, CDON, CDS1, CDSN, CEACAM19, CENPA, CENPC, CENPT, CEP126, CEP55, CEP68, CEP95, CES1, CES4A, CFAP44, CFD, CFH, CGNL1, CHAD, CHCHD10, CHD2, CHD4, CHD6, CHD8, CHI3L2, CHL1, CHMP1B, CHN1, CHORDC1, CHP1, CHP2, CHPF, CHPT1, CHRDL1, CHST1, CHST15, CHST2, CIB2, CIRBP, CISD2, CKAP4, CKS2, CLCA2, CLCC1, CLCF1, CLDN10, CLDN17, CLDN4, CLDN8, CLDND1, CLIC3, CLIC6, CLK3, CLSTN2, CLU, CMAS, CMIP, CMTR1, CMTR2, CNDP2, CNFN, CNGB1, CNIH1, CNN2, CNTN1, CNTNAP2, CNTNAP3, CNTNAP3B, COA5, COG1, COLEC12, COMMD8, COPS9, COQ10B, COQ4, COQ8A, COX4I1, COX5A, COX7B, CP, CPEB4, CPED1, CPQ, CPT1C, CPTP, CRACR2A, CRACR2B, CRBN, CRCT1, CREBBP, CREBL2, CREBRF, CREG2, CRIP2, CRLF3, CRTAP, CSAD, CSF1, CSF1R, CSPG4, CSRNP1, CSTA, CSTB, CTH, CTPS1, CTPS2, CTSD, CTSF, CTSH, CTSK, CTSV, CTXN1, CUL9, CWH43, CX3CL1, CXCL12, CXCL14, CXCL8, CXCR1, CXCR2, CYB5R2, CYB5R3, CYB5R4, CYBRD1, CYSRT1, D2HGDH, DAPK1, DAPK2, DAPK3, DAPL1, DAPP1, DBNDD1, DBNDD2, DCAF16, DCAF8, DCAKD, DCD, DCLK1, DCN, DDIT4, DDX17, DDX42, DDX60, DEDD2, DEF6, DENND1B, DENND2C, DENND4C, DEPTOR, DERA, DGCR6, DHCR24, DHRS1, DHRS3, DHRS7, DHX32, DIS3L, DKK1, DMAP1, DMD, DMTF1, DNASE1L1, DOCK6, DOCK9, DPH6, DPP4, DPYD, DPYSL2, DRAP1, DSC2, DSG3, DSTN, DTX2, DUOX1, DUOXA1, DUOXA2, DUSP1, DUSP14, DUSP18, DUSP5, DUSP6, DUSP8, DYNLT4, DYRK3, E2F3, EAF1, EBF1, ECM1, ECT2, EEF1A1, EEF1A2, EEF1G, EEF2, EEF2K, EFL1, EFNA4, EFR3B, EGFR, EHD4, EID1, EIF2AK2, EIF2D, EIF4A3, EIF4B, EIF4E, EIF4EBP1, EIF6, ELFN1, ELL3, ELOF1, ELOVL1, EMB, EMC6, EMID1, EML1, EML4, EML6, EMP2, ENAH, ENC1, ENDOD1, ENDOG, ENOSF1, ENPEP, ENPP2, ENPP4, ENTPD3, ENTPD7, EP400, EPB41L1, EPB41L2, EPB41L3, EPB41L4B, EPHA2, EPHA4, EPHB6, EPN1, EPN2, EPN3, EPS8L1, ERAP1, ERBB3, EREG, ERI3, ERO1A, ERP29, ERP44, ERRFI1, ETHE1, ETV3, ETV5, ETV6, ETV7, EVC, EVI2B, EXOC4, EXOC5, EXOSC1, EXOSC4, EXOSC7, EXT1, EZH1, F10, F12, F2RL1, F2RL3, FAABTP, FAAH2, FABP5, FAF1, FAM120C, FAN1, FAT1, FAT2, FAXDC2, FBL, FBLIM1, FBLN1, FBLN2, FBLN5, FBN1, FBN2, FBXO10, FBXO32, FBXO45, FBXO46, FBXW10B, FBXW4, FCGBP, FCHO2, FCHSD1, FEM1C, FER1L6, FGF11, FGFBP1, FGFBP2, FGFR2, FGFR3, FGL2, FHL2, FHOD1, FIBIN, FILIP1L, FKBP5, FKBPL, FLG, FLG2, FLRT3, FMN1, FMO1, FNBP4, FOLR2, FOSL1, FOXE1, FOXF1, FOXF2, FOXI1, FOXK1, FOXN3, FOXS1, FREM1, FRY, FRZB, FSTL3, FTO, FTSJ1, FUBP1, FURIN, FUT2, FXYD1, FZD1, FZD4, FZD5, FZR1, G6PD, GABARAPL1, GABARAPL2, GAL3ST4, GALE, GALK1, GALNS, GALNT1, GALNT16, GALNT3, GALNT6, GALNT7, GALT, GAN, GAS1, GAS6, GATA3, GATAD1, GATAD2B, GATM, GBP4, GCHFR, GCSAM, GDPD3, GFOD1, GFOD2, GFRA1, GID4, GIGYF2, GIPR, GIT1, GLCCI1, GLDN, GLG1, GLI3, GLIPR1, GLO1, GLRX3, GLUD1, GLUL, GMPR, GNPNAT1, GNRHR, GOSR1, GPAT3, GPC3, GPD1L, GPD2, GPHN, GPLD1, GPNMB, GPR153, GPR155, GPR37, GPR4, GPR68, GPR78, GPRASP1, GPRIN1, GPRIN2, GPSM1, GPX3, GRAMD4, GRAP, GREM1, GRHL2, GRHL3, GSKIP, GSN, GSR, GSTA3, GSTM2, GSTM4, GSTM5, GSTO1, GSTP1, GTF2I, GTF2IRD2, GTPBP2, GYPC, GYS1, H6PD, HACD3, HAP1, HAS1, HAS3, HBEGF, HCAR3, HCCS, HCN2, HDAC1, HECTD4, HEPHL1, HERC2, HERC6, HES4, HES5, HEXA, HILPDA, HIVEP3, HK2, HLF, HM13, HMBOX1, HMGA2, HMGB1, HMGB3, HMGCS2, HMGN2, HMOX1, HMOX2, HNRNPA0, HNRNPA1, HNRNPA1L2, HNRNPDL, HNRNPH3, HNRNPU, HNRNPUL1, HOMER1, HOMER2, HOMER3, HOOK1, HOXC4, HPCAL1, HPGDS, HPS4, HPSE, HPSE2, HRH1, HS3ST1, HS3ST3A1, HS3ST6, HSBP1, HSBP1L1, HSD11B1, HSD11B2, HSD17B1, HSD17B4, HSF2BP, HSF4, HSPA6, HSPB8, HSPH1, IDI1, IER2, IER3, IER5, IFI44, IFI44L, IFIT1, IFIT2, IFIT3, IFRD1, IFRD2, IFT122, IFT172, IGF1, IGF2BP2, IGFBP5, IGFBP6, IGFL1, IGFL2, IGFL4, IGLON5, IL11, IL16, IL1RN, IL20, IL20RB, IL24, IL33, IL34, IL36RN, IL37, IL4R, IL7, IMPDH1, IMPDH2, INO80C, INTS3, IPO13, IQGAP2, IRAK2, IRF2, ISCA1, ISG20, ISM1, ITFG2, ITM2A, ITPKC, IVL, IVNS1ABP, IZUMO4, JADE2, JAK2, JMJD1C, JMJD6, JOSD2, JPH1, JPT1, JUN, JUNB, KANK1, KANK2, KANSL1L, KAT14, KAT2A, KAT2B, KAT6B, KAT7, KATNBL1, KCMF1, KCTD11, KCTD12, KCTD21, KCTD5, KDM1B, KDM3B, KDM5A, KGD4, KHDC1L, KIF13B, KIF1C, KIF22, KIF23, KIF4A, KIF5B, KIFAP3, KIFC3, KIT, KLC2, KLF11, KLF5, KLHDC1, KLHL18, KLHL21, KLHL3, KLK1, KLK10, KLK11, KLK12, KLK5, KLK8, KLK9, KMT2C, KMT2D, KNSTRN, KRABD3, KRAS, KRT1, KRT10, KRT14, KRT15, KRT16, KRT17, KRT19, KRT2, KRT3, KRT33B, KRT37, KRT5, KRT6A, KRT6B, KRT6C, KRT7, KRT72, KRT73, KRT75, KRT77, KRT8, KRTCAP3, KSR1, KY, KYNU, L2HGDH, L3MBTL4, LAD1, LAMTOR4, LAMTOR5, LAPTM4A, LAPTM4B, LCE1A, LCE1C, LCE2B, LCE2C, LCE3A, LCE3C, LCE3D, LCE3E, LCE5A, LCMT1, LCN2, LDB1, LDHA, LDHAL6B, LDLR, LEMD1, LENG8, LETMD1, LFNG, LHFPL2, LHFPL6, LIFR, LIMK1, LMTK3, LNX2, LONRF1, LOXL2, LPAR3, LPCAT1, LRAT, LRCH1, LRIG1, LRIG2, LRIG3, LRP11, LRP12, LRP4, LRP5, LRP6, LRRC2, LRRC20, LRRC26, LRRC4, LRRC59, LSG1, LTBP1, LTBP4, LTF, LUC7L2, LY75-CD302, LYPD2, LYPD3, LYPD5, LYPD6B, LYRM1, LYRM9, LYSET, LYVE1, MADD, MAF, MAFB, MAFF, MAFG, MALT1, MAMDC2, MANF, MAOA, MAOB, MAP1B, MAP2, MAP2K3, MAP2K4, MAP2K5, MAP3K20, MAP3K6, MAP3K8, MAP3K9, MAP4K3, MAP7, MAP7D1, MAPK13, MAPK3, MAPK6, MAPK7, MARCKSL1, MARF1, MARK3, MAST4, MATN2, MATR3, MAVS, MBD1, MBOAT1, MBOAT2, MBTD1, MCAM, MCC, MCCC1, MCF2L, MDFI, MDM4, MED12, MED13L, MED18, MED28, MED29, MED8, MEF2A, MEGF6, MELK, MELTF, MEMO1, MEOX2, METTL17, METTL3, MFAP4, MFGE8, MFN2, MGP, MGST1, MGST2, MID1IP1, MIDN, MIEN1, MIPEP, MITF, MLANA, MMP1, MMP10, MMP12, MMP17, MMP28, MN1, MNMIP1, MOCOS, MOSPD1, MPDZ, MPHOSPH8, MPL, MPZL2, MPZL3, MRE11, MRPL13, MRPL36, MRPS17, MRPS25, MSANTD3-TMEFF1, MSX2, MT1G, MT1X, MTERF2, MTHFD1L, MTMR2, MTR, MUCL1, MVD, MVK, MXD1, MXRA5, MYBL2, MYD88, MYEOV, MYLIP, MYO1B, MYO1E, MYO1H, MYO5B, MYOF, N4BP2L1, N4BP2L2, NAALADL2, NABP1, NAF1, NAGS, NAP1L2, NAT10, NBEA, NCALD, NCKAP1L, NCOA3, NCOR1, NDEL1, NDRG1, NDRG2, NECTIN2, NEGR1, NEIL1, NEK7, NEK9, NELL2, NEMP1, NEO1, NETO2, NEU2, NF1, NFE2L1, NFE2L3, NFIA, NFIB, NFIC, NFIX, NGF, NHLRC3, NHSL3, NINJ1, NIPA2, NIPAL3, NIPAL4, NISCH, NIT1, NKTR, NLRX1, NMB, NMNAT3, NOB1, NOCT, NOP10, NOP53, NOSIP, NOVA1, NPB, NPIPA1, NPIPB5, NPTX1, NPTX2, NPY1R, NRARP, NRAS, NRBF2, NRG1, NRIP1, NRIP3, NRN1, NRP2, NSDHL, NTAN1, NTM, NTN4, NUCLEOLIN, NUDT21, NUDT22, NUMA1, NUP214, NUP58, NUS1, NVL, NXN, NYNRIN, OASL, OCA2, OCIAD2, ODC1, OGFRL1, OLFM2, OLFML1, OPHN1, ORAI1, ORAI3, ORMDL2, OSBP, OSER1, OSGIN1, OSM, OSMR, OSR1, OSR2, OSTM1, OTOP2, OVOL1, OXA1L, OXSR1, P3H4, PAEP, PAIP2B, PALM, PAMR1, PAN2, PAN3, PANX1, PAQR5, PARD3, PARD3B, PARM1, PARP1, PATZ1, PAX8, PAX9, PBX1, PBXIP1, PC, PCBP2, PCBP4, PCDH17, PCIF1, PCLAF, PCLO, PCM1, PCMTD2, PCOLCE2, PCSK2, PCSK6, PCYOX1L, PDCD10, PDCD4, PDE9A, PDGFD, PDLIM5, PDLIM7, PDPR, PDZD11, PDZD2, PDZD8, PEBP1, PELI1, PEX1, PFDN2, PFN2, PGAM1, PGAP1, PGAP3, PGBD5, PGF, PGLYRP4, PGM2, PHACTR2, PHC3, PHF12, PHF2, PHF21A, PHF23, PHF3, PHGDH, PHYHD1, PHYHIP, PI16, PI4K2A, PIK3IP1, PIM1, PIP, PIP5KL1, PIRT, PITHD1, PITX1, PKD1, PKP3, PKP4, PLAGL1, PLD2, PLIN1, PLIN3, PLK1, PLK2, PLK3, PLLP, PLP1, PLPP3, PLPPR2, PLS3, PLSCR4, PLTP, PM20D2, PMAIP1, PMEL, PNISR, PNLIPRP3, PNP, PNPLA7, PNPLA8, PNRC1, PODN, PODNL1, POGK, POGZ, POLR3G, POLR3GL, PON3, POR, PORCN, POU2F3, PPARD, PPIC, PPIF, PPIL1, PPT1, PRAG1, PRELP, PRKCSH, PRKD3, PROB1, PRODH, PROS1, PROSER2, PRPF19, PRPF6, PRPF8, PRPSAP2, PRR12, PRR15L, PRR4, PRR9, PRRC2B, PRRG4, PSAP, PSAPL1, PSAT1, PSENEN, PSIP1, PTCH1, PTDSS2, PTGDS, PTGFR, PTGIS, PTGS2, PTHLH, PTK7, PTS, PTTG1, PUSL1, PVR, PYCR1, QPCT, QSOX1, R3HDM2, R3HDM4, RAB11FIP4, RAB11FIP5, RABGAP1L, RABGEF1, RABIF, RAET1E, RAET1L, RAI2, RALA, RAP1GAP, RAPGEFL1, RASIP1, RASSF2, RASSF3, RB1, RBBP4, RBL2, RBM15, RBM26, RBM38, RBM5, RBM6, RCAN1, RCAN2, RCOR1, RCOR3, RDH13, REEP1, REEP3, RELL2, RELT, RERE, RERGL, RET, RGL1, RGS17, RGS20, RGS3, RHOBTB3, RHOD, RHOF, RHOG, RHOT1, RIC8A, RIMS3, RIPK2, RIT1, RMP64, RNASET2, RND1, RND3, RNF10, RNF11, RNF122, RNF144A, RNF145, RNF19B, RNF208, RNF213, RNF222, RNF223, RNF225, RNF39, RNH1, ROGDI, ROMO1, ROR1, RORC, RP2, RPL10, RPL10A, RPL12, RPL18, RPL18A, RPL19, RPL22L1, RPL26L1, RPL32, RPL36, RPL37A, RPL8, RPS11, RPS14, RPS15, RPS19, RPS28, RPS3, RPS5, RPS6, RPS9, RRAGB, RRAGC, RRAS2, RRM2, RTN2, RTTN, RUNDC3A, RUNX3, RUSC1, RYBP, S100A1, S100A11, S100A12, S100A14, S100A16, S100A2, S100A3, S100A7, S100A8, S100A9, S100B, SAFB, SAFB2, SAMD4B, SAMD9, SAMD9L, SAMHD1, SBF2, SCAF8, SCCPDH, SCD, SCFD2, SCIN, SCMH1, SCO2, SCPEP1, SCRN1, SDC1, SDC4, SEC14L2, SEC31B, SEC61G, SECISBP2, SEL1L3, SELE, SELENBP1, SELENOK, SELENOT, SERAC1, SERINC2, SERP1, SERTAD1, SERTAD4, SESN1, SESN2, SETD2, SEZ6L2, SF1, SFN, SFPQ, SFRP1, SFRP2, SGK1, SGMS2, SGPP1, SH2D2A, SH2D5, SH3BGRL3, SH3RF2, SH3TC1, SHANK2, SHB, SHC1, SHKBP1, SHMT1, SIAH2, SIGMAR1, SIN3A, SIPA1L2, SIPA1L3, SIRT7, SKI, SKIL, SLAMF7, SLC2A4RG, SLC60A1, SLC75A1, SLIT2, SLIT3, SLPI, SLURP1, SMAD3, SMAD4, SMAD7, SMAP1, SMCO4, SMIM3, SMOC2, SMOX, SMS, SMTN, SNAI1, SNPH, SNRNP200, SNRNP70, SNX1, SOCS3, SOCS6, SON, SORCS2, SORT1, SOST, SOSTDC1, SOWAHB, SOWAHC, SOX10, SOX15, SOX5, SP1, SP100, SPAG17, SPAG9, SPARCL1, SPATA6, SPDEF, SPECC1, SPG11, SPG7, SPHK1, SPICE1, SPNS2, SPOPL, SPRR1A, SPRR1B, SPRR2A, SPRR2B, SPRR2D, SPRR3, SPRR4, SPRY2, SPRY4, SPRYD7, SQOR, SRA1, SRC, SRCAP, SREK1IP1, SRF, SRGAP2, SRGAP3, SRRM1, SRRM2, SRRM3, SRSF11, SRSF5, SRXN1, SS18L2, SSBP2, ST7L, STAC2, STAG1, STAM, STARD10, STARD4, STARD7, STARD9, STEAP1B, STEAP4, STIP1, STK17A, STK26, STK32A, STK38L, STMN2, STX11, STX1A, STXBP1, STYXL1, SUFU, SULF2, SUPT16H, SUPT6H, SUSD1, SUSD2, SVIL, SYCN, SYNPO2, SYT17, TACR1, TAGLN2, TAPBPL, TARBP1, TATDN2, TBC1D32, TBCA, TBX18, TBX3, TCEAL9, TCERG1, TDG, TDP2, TDRP, TEAD4, TES, TESK2, TEX9, TFAP2B, TFCP2L1, TFDP2, TFG, TGOLN2, THADA, THBS4, THYN1, TICAM1, TIGAR, TIGD1, TIMM17A, TIMP3, TINF2, TJP2, TLNRD1, TLR3, TM4SF1, TM4SF19, TMC7, TMCC2, TMCC3, TMED9, TMEM106C, TMEM107, TMEM109, TMEM116, TMEM120A, TMEM125, TMEM158, TMEM184A, TMEM184B, TMEM185A, TMEM205, TMEM217, TMEM219, TMEM237, TMEM40, TMEM43, TMEM45B, TMEM50B, TMEM51, TMEM54, TMEM61, TMEM63A, TMEM79, TMEM95, TMOD1, TMSB10, TMT1A, TNRC18, TNRC6A, TNRC6B, TNRC6C, TNS1, TNS2, TNS3, TNXB, TOP1, TOR1AIP2, TP53, TP53I13, TP53I3, TP53INP2, TPBG, TPGS1, TPI1, TPM4, TPMT, TPRG1L, TRANK1, TRAP1, TRAPPC12, TRAPPC3, TRAPPC6A, TREM1, TREX2, TRIB1, TRIB3, TRIM14, TRIM16, TRIM22, TRIM25, TRIM35, TRIM44, TRIM52, TRIM56, TRIM8, TRIP10, TRNP1, TRPT1, TRRAP, TSG101, TSHZ2, TSKU, TSPAN14, TSPAN17, TSPAN7, TSPAN8, TSPYL2, TTC14, TTC21B, TTC28, TTC39A, TTC5, TTC7B, TTC9, TTPAL, TTYH3, TWSG1, TXN, TXNDC17, TXNDC9, TXNIP, TYR, TYRP1, UAP1, UBA7, UBAP1, UBAP2L, UBC, UBE2A, UBE2D1, UBE2G1, UBE2L3, UBE2L6, UBE2Q2, UBE2S, UBE2V2, UBL5, UBLCP1, UBN2, UBQLN2, UCHL3, UCN2, UGCG, UGT8, UHRF1, ULBP1, ULBP2, ULBP3, UNC13D, UNC5B, UPK1B, UPP1, USB1, USP19, USP2, USP35, USP38, USP40, USP43, USP6NL, UST, UTRN, VAV3, VDAC2, VEGFA, VEGFC, VIT, VLDLR, VMA22, VMP1, VPS13D, VPS26B, VPS37B, VPS39, VPS4B, VPS51, VSIG10L, VSIG4, VSNL1, VWA1, VWA8, VWF, WBP11, WDR1, WDR53, WDR59, WDR62, WDR72, WFDC1, WFDC2, WFDC3, WFS1, WIF1, WLS, WNK2, XAF1, XDH, XRCC4, XRCC5, XYLT2, YBX3, YKT6, YLPM1, YOD1, YPEL5, YRDC, ZBTB16, ZBTB20, ZBTB37, ZBTB44, ZBTB7C, ZC3H12C, ZC3H6, ZEB2, ZFP3, ZFP42, ZFP62, ZFP92, ZG16B, ZKSCAN1, ZKSCAN8, ZMPSTE24, ZNF106, ZNF141, ZNF165, ZNF185, ZNF212, ZNF256, ZNF273, ZNF302, ZNF318, ZNF319, ZNF362, ZNF385B, ZNF395, ZNF408, ZNF426, ZNF431, ZNF436, ZNF44, ZNF462, ZNF467, ZNF506, ZNF507, ZNF512B, ZNF551, ZNF561, ZNF562, ZNF564, ZNF577, ZNF593, ZNF598, ZNF618, ZNF621, ZNF652, ZNF668, ZNF681, ZNF703, ZNF704, ZNF711, ZNF740, ZNF766, ZNF768, ZNF789, ZNF791, ZNF865, ZNF878, ZSCAN31, ZYX
